Paper: PMC5896016
Gene lists read by software from the paper's tables and supplementary files (Rummagene). Names were converted to human gene symbols, whatever the organism studied; row order is not kept.

Column: v1.xml-Table_1-Killer_Ig_Receptor
Genes (11): KIR2DS5 KIR3DS1 KIR2DL1 KIR2DL4 KIR3DL3 KIR3DL2 KIR2DS3 KIR2DS2 KIR2DS1 KIR2DS4 KIR3DL1
